Gene lists read by software from the paper's tables and supplementary files (Rummagene). Names were converted to human gene symbols, whatever the organism studied; row order is not kept.

Genes (2402): PLA2G2F, KATNIP, WNT16, PLAC8L1, MPP3, FLNC, XIRP1, GOLT1A, ARSG, STRIP2, HRH1, CLDN14, COL16A1, CFAP36, FHIP2B, ASPG, TTC32, RASSF6, TBC1D3G, ZNF529, MAPRE3, C20orf144, NFKB2, SPSB2, SP6, TRPV6, C11orf86, NXF2, C2, TINAGL1, GPR35, CPAMD8, LARS1, CLDND1, ETV2, GPSM1, MAK, CEBPA, SKI, SLC9A1, RREB1, MTHFD2, SH2B3, BCAR3, HECA, DAPP1, THAP5, KRT81, SCARF1, PLEKHA6, KDM3A, MARCHF5, PNPLA7, ZNF385A, COPG1, SUN3, SIN3B, VPS13C, RFNG, EHBP1L1, STAMBPL1, SPTBN5, ZNF524, AGBL3, ASIC4, TBC1D2, SLC1A1, ITPRIP, UNKL, MAP3K19, ST6GALNAC6, EIF4A2, XBP1, FBXO32, ADAP1, CFAP70, MYO18A, TEX22, PTGS2, MYH7B, ARHGAP23, SPIRE1, RIPOR1, PVR, KDSR, RHBDF1, ORAI1, CCNO, NECAB3, SRPRA, SERPINE3, KMT2B, CD58, PPP2R5B, FOSL1, UGT1A7, ADM2, SLC31A2, THAP6, DNAAF3, CELSR3, WDR19, SLC41A2, PPP6R1, ZMYM5, WNT4, FGD4, CHPF2, CD72, PSAPL1, NCF2, PDE4D, SH3RF1, CIBAR1, ALOXE3, CIMAP1B, VPS37D, PROX1, GCNT3, ACOT11, PDE3B, SLC35F6, ZNF709, SEMA3B, LACC1, C17orf67, PEX16, AKR1C1, ACADVL, EIF1B, KDM7A, SDSL, SIRT1, CYRIA, C19orf67, SARS1, DCT, NAMPT, CDK5RAP3, PIR, ABHD2, N4BP2L2, SRGAP2, GOLGA6C, HOOK2, LOC400499, MTMR8, PLXNB3, OCLN, RAD51AP2, NFKBIZ, FOXO1, CLDN7, CDKN1A, ECPAS, C1orf54, FSD1L, TRIM16, CALCOCO1, LENG1, PPDPF, SLC38A8, STBD1, CYP1A1, UGDH, ZNF57, TMC4, FBRSL1, IARS1, KLF2, TYMP, CCRL2, FIGNL2, NEK7, ZNF154, PTK2B, SAT1, STX4, LRRC75B, LRRC56, MYH4, HSPA1A, LSMEM1, BPIFC, PIM3, ERVW-1, SERPINI1, MYRFL, KMT5C, KIZ, SLC16A4, MARF1, VEGFA, WFDC3, MCFD2, IFNE, CAPRIN2, AKAP17A, TMEM236, MARK4, TRIM56, NFAT5, NDUFAF3, GAB2, ADGRB1, ANKRD11, ABCC5, SLC30A1, TATDN1, ARHGAP27, ACAP2, ESYT1, HERPUD1, SH3PXD2A, ALG2, RTN4RL2, PLA2G12A, CCDC122, ABCA9, GRK5, UBE2O, ESRRA, SNX32, BAHCC1, MUS81, WASF2, SOS2, CAPN10, PIGBOS1, LENG8, RUFY3, CSRNP2, SBF1, ATP2B4, NKAP, FAM219A, SLC47A2, DYRK3, UBE2B, FHL2, CYLD, GPC1, YOD1, RGL3, SMIM34, RAPGEF2, MBD1, OSGIN1, CDH23, EEIG1, TMEM150B, APC2, DUSP28, ETS1, GCLC, CCDC32, SGPP2, SESN2, TIPARP, KIAA1671, TICAM1, CPEB4, EML6, MYO1E, GRB10, SLC17A9, PAPPA2, TNFRSF25, ANKRA2, ALAS2, OPTC, NFIL3, C4A, ULK1, USP17L2, CAMLG, R3HDM2, SP2, IFRD1, ERCC4, ANKHD1-EIF4EBP3, SIAH1, SNAI1, ANGPTL1, CPEB3, NPIPB2, SLC6A9, CD274, RGS20, ISCU, SGTB, GTPBP2, USP17L3, SELP, EID3, OR2A7, LPXN, MORN4, ABL2, EOLA2, FCHSD1, SIM2, C9orf153, PECR, SPRY4, UBXN1, RGPD1, HTR2B, RSPH3, JUNB, FOXO3, ATN1, ZNF550, RAB3B, PUS10, GARRE1, PIP5KL1, LMAN1, SGPP1, ANKRD37, MYL5, NABP1, AVPI1, PLPP5, ANGPT2, TMEM92, GBP3, ZNF703, EIF1, KIF27, KCTD21, JMJD7-PLA2G4B, ZNF44, SERPINE1, IL6R, TMEM214, TMC7, CCNG2, NTN3, JAK2, POM121, PEAK3, ACAD11, ECM1, MYO9A, MBD6, CHD2, ZNF646, PLA2G4C, FBXO16, PRKCE, S100A6, JOSD1, PLEKHG3, HEATR4, PARD6B, LDLR, TMF1, LRATD1, GALE, RNF19B, ZXDA, EPB41L5, SULT1C3, ARRDC4, CLASRP, FNDC4, SLC27A4, TNC, XIAP, DNASE1L2, SPRR2F, RRAS, COQ10B, ZRANB1, KLHL21, TMEM163, CRTC2, TRIM8, SYT5, CREB3L3, SEC23B, RELT, SOWAHB, FRZB, BAIAP2L1, GOLGA6D, TRPV3, PLXNA3, SETX, RPS6KA2, UAP1, CLDN15, CDON, KCTD13, PARP6, MNX1, MAFK, WDR13, IFNA1, PRR12, CAPN15, OSER1, FCHO2, TAS2R3, NOXRED1, INAFM1, ZNF382, SYVN1, IL10, INSR, TMEM79, MEP1B, CACNB4, VPS37C, AMY2B, NDE1, SETD1B, ITPR3, FBXO10, SLC6A13, TMED5, CRTC1, ZNF442, LRRN2, RBCK1, ZNF433, POLR1D, MPL, RHBDD1, SEC16A, WDFY2, DENND4A, LATS1, G6PD, TMTC2, PLCD3, FYRD1, RUSF1, ANXA10, MAP1LC3B, PCNT, ARHGAP5, AHNAK, IGF2R, IL1A, ZNF581, CFAP161, BMAL1, JUND, NUCB2, KHDC4, CHD5, PADI1, AKNA, PSME4, CLK3, FBXO31, COL17A1, SERTAD1, POU2F2, RENBP, ARL5B, PRR9, COG3, FOXO3B, TVP23B, NUMBL, TMEM268, FAM228B, FA2H, SLC38A1, STRN, ZBTB10, ST3GAL3, TGFB1I1, USP12, ATG4A, TNFRSF21, SAXO4, GFPT1, RNF103-CHMP3, ARRDC3, CDHR5, MPP4, GOLGA6B, CEBPD, RCOR1, TFAP2E, GLS, KCNMB2, KLHL28, PPP1R13L, KDM5C, RNF6, CEACAM5, AFAP1, GRIK1, DMWD, DIPK1B, SNRK, MAP3K5, TTC39A, XYLT1, SAMD5, TMEM43, DUSP1, GPR179, GOLGA5, SHC2, FAM161B, FUT3, GSR, TPD52L2, ZFPM1, ZNF275, MICAL1, CATSPERG, MAST1, SPSB1, TUBGCP6, MAFG, CEACAM19, PARD6G, ORM2, TNFRSF10A, MLANA, SRRM2, TRPM5, ASAP1, MYCL, IGFN1, DPH7, TTC17, CD55, RILPL1, ELF4, YIPF4, SERP1, RBM44, UBQLN1, USP17L1, BHLHE40, BBC3, TNFRSF12A, EPHB6, DEPDC5, TULP2, TMPRSS11D, C1QTNF7, ZC3H10, MBOAT1, AKIRIN2, JUN, HSPA9, ZCCHC7, ZMYM6, CEBPG, KRT16, FNIP1, DMGDH, MYO1F, PRAG1, WASHC1, TBC1D15, PPP1R16A, KIF21B, RPE65, ERVFRD-1, EIF4EBP1, TRABD, CCPG1, AGO2, IGSF9B, YPEL5, LRP11, SMURF1, ANO1, KCNS1, SNX25, MYO18B, MRTFA, NPIPA8, SF3A2, ELOVL7, ANKHD1, SMG6, PRKCZ, CCDC174, SLC39A13, CDC42BPA, MOB3B, KLF5, PCCA, ZNF622, WNT2B, GARIN1A, CYP4F3, GDPD3, CALCOCO2, FMNL1, PTK6, CYP4F12, JMJD1C, ALAS1, STX5, WARS1, LTBR, GOLGA2, IER5L, ZSWIM4, PGGHG, RASGRP3, MEAK7, DENND5A, PWWP2B, TUBAL3, ZNF763, XAB2, TMEM125, IL32, PHYKPL, TCEAL3, NUP210L, KCTD7, ALPK3, ITSN2, NHSL3, FLYWCH1, PAQR5, UPP1, PTPN12, IER5, C6orf120, DENND1B, NEIL1, ASB2, ANO8, ZNF254, SPIRE2, TNFRSF10B, CLEC18A, GDF15, ADAM20, ABHD3, CKAP4, CATSPERB, AFTPH, H1-10, GOLT1B, KRABD4, SLC22A14, EDEM3, ARHGEF5, CPM, BRPF3, MDGA2, SVIL, ZSCAN9, PIKFYVE, AMDHD2, USP17L8, SRXN1, GPR39, DESI1, MUC16, RGS14, RASA3, SLC1A4, PPP1R15B, CBR3, RRAS2, CELSR1, LMBR1L, IL24, HIP1, PANX2, IHH, BET1, GPR157, SNAPC2, MFAP3L, ANKRD29, PIEZO2, AFDN, NANOS1, CRELD1, FBXW7, NMRK1, MIB1, SEL1L, CIMIP2A, BMP6, PLOD2, MGST1, WHAMM, RNFT1, LPIN2, EHD2, CEP170B, SOCS3, BICRAL, KDM6B, RASD1, FAM114A1, ARHGAP31, ZNF514, CDC34, FBRS, ABCA5, DNAAF9, SACK1G, AHI1, MIS12, SLC20A1, TRPC1, MAPK12, QRFPR, CAPN5, COL6A6, S100A14, MTUS2, KLC2, KMT2C, SH3TC1, TMEM38A, GCC1, TXNRD1, ZNF277, MYO9B, COPZ2, MOSPD2, NPAS1, KLC3, XDH, CEBPB, NEK3, SERTAD2, MYZAP, ENTPD6, ZBTB20, CBLB, ERFE, ANKMY1, PPM1E, DNAJB2, BTBD19, DNAJC12, TEX54, PKD1, CARS1, ARHGAP12, SUCO, HECTD4, CSNK1D, OLFML2B, SAT2, DOP1B, EGR1, SS18L1, MTFR1, RRAGA, BHLHA15, AGTPBP1, COX6B2, AP1G2, MFSD2B, YJU2B, FGF12, ERO1B, GFPT2, SLC9D1, HMOX1, CAMK1G, FTH1, RUSC2, REXO1, NPIPB13, RAPH1, NR1D1, SPMIP1, CHMP4C, HSPBAP1, RASA2, ITPKC, NPAS2, CLDN1, CYB5B, PTPN3, NOTCH3, KSR1, TMEM106A, CDK14, SYT7, BMP2, TFF1, ZNF746, RELL2, MYO15B, MCTP1, TMC6, LRRC73, FER, ZNF250, PKNOX1, CREB5, HUS1, INTS6, SSTR5, FMNL2, ARMCX3, ZACN, WTIP, RAB11B, FBXW10B, SYF2, MED8, CCNK, USP17L4, CREBRF, FHDC1, SLC5A10, FXYD4, PRX, B4GALT3, TLNRD1, TES, WSB1, JMY, TACC2, GARS1, LONRF1, TAS1R3, NLRP3, GOLGA8A, CREBBP, STXBP2, RBP1, ERVH48-1, GABARAPL1, NR1D2, NDUFAF7, SBNO2, GNA13, ASNS, ZNF674, YBX3, MOSPD1, LOC114841035, FGF1, OSGIN2, IDH1, MTHFD1L, HAS3, TAF1, CLIP1, PPIL6, LVRN, SPATA31G1, RIMBP2, TVP23C, IL4R, NOCT, SEMA7A, ARL8B, SPX, TRMT1, FER1L6, KCNN4, IL19, NAV1, NPIPB11, NPIPB4, NEK10, GLIS3, KMT2D, NIT1, TXN, ZFP36, DNAJB4, LEPR, MARS1, SRGAP2C, CNPPD1, CNNM1, EPS15, TCAP, PHF1, ZNF671, TIGD6, PLEKHM1, ENTPD8, DEXI, ZFYVE1, IQSEC2, CLDN4, RGS16, MAP1LC3B2, GCKR, CTNNAL1, TM4SF19, CD22, HGS, CASKIN2, BICDL1, TRIM25, SLC35F4, VLDLR, LENG9, PHF24, GAREM1, RB1CC1, CSF2RA, MRNIP, GKAP1, THAP2, TACSTD2, GOLGA6A, ADGRG1, SCAF1, ARFGAP3, GRIN2D, ABHD1, SLC23A2, COL1A1, PRB2, MYLK, PCNX3, NRARP, ZNF563, PDE7B, RIT1, SHMT2, LYPD4, CNIH1, DCAF10, SCUBE3, SNPH, KCTD19, NPIPA3, PDE8A, BICD1, EPOR, TSKU, TOM1L2, NUTM2B, FAXDC2, LIPH, TBC1D20, KHNYN, COL7A1, GADD45B, NPIPA9, NOL3, ADAMTS13, SELENOS, GRIN2C, KANSL1L, AMMECR1L, IL16, KLHL31, NPIPA6, CREB3L2, TTYH2, ZNF333, WDR45, SMCR8, XPC, SUN1, UBN2, LRRTM2, NDUFAF2, TXNIP, TRERF1, DBN1, ZNF600, CORIN, RNF11, UNC79, APOA2, CDR2, KDM2A, SH3KBP1, KIF1A, TNRC6C, SOS1, CTH, HLA-B, CCSER1, WDR49, LRCH1, PPP1R18, RRAGC, ZNF251, MIB2, GPCPD1, MTSS2, PIGH, DGKQ, ZNF205, ICOSLG, CATSPER2, NWD2, LTK, RAP1GAP2, MXD1, MED10, AHCYL2, CDC42EP2, PRSS37, TANGO2, TUBE1, LTAP1, PDK1, RFTN2, C11orf24, TFE3, DDIT4, ADCY7, ME1, TRIM11, NAGK, ZNF160, CHPF, SLC10A7, STAM, TMC3, TBC1D3C, FBXO25, TNFRSF1A, FAM194C, ST6GALNAC3, ASPDH, CMIP, ZNF274, FLRT1, SPRYD3, SLC6A12, DLG5, LRRC8C, TPP1, PRSS48, BLVRB, POLR2J2, ARHGEF10L, TMEM41B, STRC, TNFSF13B, RNF181, CRB3, ANGPTL8, PIBF1, BCORL1, KCNJ10, DENND4B, EDEM1, GAK, HSPA6, PITPNM2, AXL, KLF6, RMC1, ZBTB32, AAK1, HAUS6, USP25, KIF16B, BAHD1, SPINT1, HS3ST1, C22orf15, PTPN23, GCM2, CCR2, JAK1, KIAA0319, WDR25, SPOCK2, PIP5K1B, CYP3A5, NADK2, NOB1, AGXT, CMKLR2, CCDC82, ZNF197, SYSRN, GPX2, CYB5R4, PTGR1, CFAP43, NOTCH1, STK10, TAS2R38, SLC43A1, TMCC3, DLGAP4, DIP2B, METTL27, CYP2R1, HSF1, SLC12A6, SIRT2, RND2, ABCB9, SERPINB8, SLC13A4, CACNA1A, EHD4, MTMR11, PRSS53, ARSA, IKBKG, CDHR2, MAP3K10, UBR4, PPARA, SULT1C2, GDAP2, MAMDC4, RFC1, TMEM39A, TNXB, TMEM35A, UFM1, TNKS2, ATXN2, CCDC163, ANKRD36B, ZNF579, GOLGA6L9, CHST11, BHMT, MYH10, CEP120, CSF2, VPS9D1, YIPF5, ABCC2, ZNF493, C11orf91, SLC3A1, TRIM23, SLC43A2, STON2, STPG1, RGS2, SPRR2D, FARP1, SP7, EDF1, MICALL2, EID2B, SRSF12, GIGYF1, DUOX1, CBLC, SPDYE1, FAS, GPR37L1, ZNF460, RSRP1, PPP1R12B, RPL28, BRAF, RELB, TNNT2, GMPPA, PPP2CB, STXBP1, PPP1R15A, POU5F2, IFFO1, TRIM47, MYC, TTBK2, BRI3, TANK, OSBPL7, CAMTA2, AGO3, SLC16A6, EMP1, CCDC200, PPP3CC, ZMIZ1, SDR16C5, EPRS1, ALS2CL, BCL6, ZNF469, SRCAP, MEF2D, SLC1A5, TLL2, ACKR5, RABGEF1, PRNP, TMEM65, RPS6KC1, ZNF441, EVI5L, ADAM23, TMEM267, PFDN2, TSPEAR, TNFRSF17, MAP1S, DUSP13B, KPNA7, PITPNM1, GCNT4, OGFR, NFKBID, STRN3, ANTXR1, SLC35B3, GOLGA8B, ITGA6, ITPR1, GSDMB, LIN7B, TRIM15, ZDHHC18, ZNF410, GOT1, SIPA1L2, ZNF808, SERINC1, SLC7A11, VTI1A, TRIM36, ZNF700, ZNF292, GOLGA6L4, SAMD8, TRMT11, E2F7, ZFAND2B, SETD7, AMPD3, GCSAM, ABHD4, TRIM54, MEGF6, DNTTIP1, MOCOS, SCAPER, ST6GAL1, ZEB1, CDCP1, ARF1, RAB11FIP2, CASZ1, ATP6V1F, UBC, RDH16, CITED2, HDAC4, TICAM2, BCL2L11, SCN3B, UCKL1, SHOC1, SND1, DVL3, PAN2, C2CD2L, HEMK1, ZFAND1, IDUA, LOC128125822, NHSL1, TCEAL1, BAAT, MMP1, CDK2AP2, MIA2, SERPIND1, GNB4, RGPD2, UBE2V1, OMG, COL4A4, ANKRD12, MBLAC2, SEMA4B, LETMD1, GCNA, OLAH, BMP2K, RANBP3L, AFF4, TIGD5, EAF1, MMP25, CDC42BPB, DPP9, SOCS1, HK2, HSPA1B, DGKH, FERMT3, SLC67A1, RNF24, EPHX1, PNPLA6, DDR2, KCP, RNPEPL1, ABCA6, CAMSAP3, MST1, OSMR, MTO1, PRSS33, F2RL1, ARHGAP39, RHOF, MTF1, FEM1C, FGFRL1, TEX14, VDR, MFSD12, DORIP1, DNAI4, HBEGF, SMPD3, DOCK6, ZNF354B, ZXDB, LRRC31, ZNF70, FOSL2, RTN4, STK24, UNC13D, CCDC61, RUBCN, SLC2A1, LTB4R, EML2, PDLIM7, WBP2, PLSCR2, SLCO4A1, MROH1, NUS1, WDR5B, ALDH8A1, SQSTM1, NLRC5, TCEA1, ARPC5L, NPIPA7, TMEM184B, GAN, ZNF114, MEIS3, SLC35E1, RAPGEF3, AGPAT2, NCOR2, ITGB3, PBX4, LYSMD3, R3HDM4, PER1, TTLL3, SHC1, CSGALNACT2, PPTC7, HSPA13, NSMF, GLI4, RELA, GOLGA8N, MAFA, LCA5L, PRR7, LMO7, IL11, RWDD2A, CCNYL1, EFNB1, HYOU1, QRICH2, LMTK2, USP36, SMIM13, NAB2, CBX4, DIP2A, MNT, FAM219B, ZNF213, RANBP9, TNFRSF9, SLC7A1, OXSR1, HERPUD2, LINC02798, DHX34, EOLA1, MGAM, HTRA3, BBS12, SLC4A7, ABCA10, PLAG1, PDZD2, PRSS1, ROBO3, RAPGEF1, NPIPB5, NRP1, CDH4, AKR1C3, LRP2BP, SLC25A47, PLCXD1, RNF213, C11orf68, ZC3H12C, USP53, NPIPA1, FAM241A, NAB1, C8orf82, SLC38A4, EXD3, KLF4, IBTK, THSD4, ZNF697, ZBTB7A, CCDC171, JMJD6, ZFPL1, B3GNT5, SLC7A5, LMTK3, DGKE, FAM20A, RHOV, IER3, DVL1, GMPPB, L3HYPDH, OPLAH, KLF11, MRPS6, SECISBP2L, KLF13, ATG2A, CNTN2, KRT10, PTPRM, EEF2, VAMP2, CNOT3, LSAMP, RAB37, DHRS12, PDZK1, SZT2, SPDYE16, HPCAL1, TAF15, MSLN, NPIPB8, PRDM15, TULP3, SDCBP2, PNRC1, FOXK2, SLC33A1, SNX9, RAC2, ASCL5, PRKAG2, RPS9, STX16, ELL2, SFN, ZFYVE28, POU5F1B, SPDYE5, UNC5B, INPP1, ITGAX, NT5DC4, SLC31A1, ZBTB21, TOM1, PLXNA2, MAP4, ZNF222, RTCA, NAIF1, TEC, UBE2J1, PDE2A, HECTD1, CLK4, TUFT1, ZBTB34, SNORC, DHRS9, GABRR2, RFX1, SYCP2L, GCOM1, SLC38A7, BLOC1S3, ZFAND3, SPDYA, BICDL2, OR2A12, RASA4B, RAB11FIP5, KCNK6, BAIAP2, CMYA5, STK40, ELL, MZF1, SPDYE2B, CHRNA2, MAPK6, SERPING1, SIRT7, IRF7, PTP4A1, TOR4A, TRPM8, NATD1, FGF9, ARL8A, PIGL, CEP126, PCBP1, SIRT6, THAP10, PNKP, ATXN2L, SOWAHC, CC2D2A, EFCAB13, ZNF627, FLACC1, BAG3, SMCHD1, FOXK1, CTC1, DENND2C, NLRP2, GPHRA, MMP10, KIF5A, PRDM1, PPARD, RNF103, ERFL, LGALS7, OPTN, PHLDA1, RALGPS2, NSUN7, SNCG, TNKS, ASB1, KCTD11, PLEKHD1, GTF2IRD1, MINAR1, TSC2, NDUFA13, PLEKHN1, ATP8B2, BATF, ZNF558, WFDC13, SEC24D, RNH1, KCNMB3, LMTK1, GUCA1B, SCARA5, YRDC, B3GNT3, ZNF554, PKIB, GOLPH3L, SLCO1B1, ERICH2, VCPIP1, SLC22A13, ABCC3, TRHR, L3MBTL1, AQP3, ZNF397, PPP2R3B, ZNF75D, PHLDB3, TBX19, SEC63, TRIB3, MDM2, TADA2B, LGALS4, SLC16A8, KANSL1, RAB22A, ATF3, IRF5, CSKMT, C9orf72, KIFC2, RABGAP1L, BCAR1, CARD8, TRIM39, KLHL24, CNOT12, CAMK2D, JAKMIP3, ADPRM, CLIP2, C19orf73, DGKD, GPS2, ATP6V1H, MTMR10, LURAP1L, PLA2G6, PDE1A, LHX9, CLIP4, LTN1, GRM8, GNRHR, INTS1, MXI1, OTUD7B, FRA10AC1, UVSSA, ZSWIM6, TMEM260, RALGAPA1, BCL2L2, GCLM, FIBIN, TRAK2, BRD4, NR3C1, NUPR1, PLAGL2, EPS8L3, CLCN7, ZFC3H1, AARS1, BEST1, ATF4, MYH15, LRRC25, ERRFI1, HELZ2, CNNM4, BCL9L, SLK, ERBIN, SSTR2, CRHR2, RAB24, GRB7, DEDD2, DTX2, BTG1, COL20A1, AJM1, ARG2, SLC52A2, EHD1, SELENOM, TMEM95, RILP, LYPD3, CRACR2B, PLCXD2, WDSUB1, NOS3, FKBP14, OSTM1, PMAIP1, C5AR1, PYROXD1, NEDD4, LYPD6B, ATOSB, RABGGTB, LOXL2, ADARB2, NCOA7, ITGB7, KRTCAP2, PREB, FOS, OR2A4, LGALS7B, PLEKHH2, POFUT2, C1orf210, RNF151, HMBOX1, NFKBIA, OSBP2, MKNK2, C2CD4A, DNHD1, CCNDBP1, MARK3, SLC2A4RG, NFKBIB, S100P, GK3, HM13, SLC66A1, KCNT1, SLC9C1, GPRC5C, VPS37A, FLNB, CDA, CIC, AP5Z1, ATG16L1, NPIPA2, TRIM40, BCL10, SPEN, CCDC28A, STARD5, DNAH17, LYST, MOGAT3, MYO5B, CLCN3, SCX, CLK1, IRAK2, GPRC5A, RAD50, PRKN, TOP3B, POLR2J3, PLEKHG5, CEACAM18, PRKCA, ZNF516, SIK3, KCTD5, OPHN1, ITPRIPL2, CARF, ODC1, PRPH, RND1, C22orf23, AP3D1, SLC23A3, ICA1, PLCH2, GEM, SH2D5, TSPYL2, TGFA, TBR1, INSC, IRF1, TFF2, MEF2A, GRIK2, BBIP1, FADS3, ALDOA, NFXL1, ZBTB7B, CBARP, KLHL30, TCP11L1, SAMD4B, ZSWIM8, MIDN, PRSS3, CCDC136, GLCE, BTAF1, TNFRSF1B, FBXW10, PNLIPRP3, ARHGAP42, AHNAK2, SPDYE2, EEF1AKMT3, SH3GLB1, TRPM4, LHFPL2, ZNF701, TSGA10, CDK13, LDAF1, EPB41L4B, CACNG6, EIF2AK3, NDST2, CDC42BPG, OTUD3, CIDEC, SLFN5, IGBP1, SIAH2, FBLIM1, PGM3, WNK4, MGAT4B, PIM1, JSRP1, SPTBN1, OGT, TOM1L1, TRADD, RNF223, ZNF483, ITPKA, HEXIM2, STX1A, PIEZO1, AP1AR, BACH1, ST6GALNAC4, LTBP4, BRSK1, HMGA1, BIN1, GID4, RAD51B, TSC22D1, MAP2, TRNP1, CCDC186, ATF6, PCSK4, NFKBIL1, TRIB1, SCN4A, DOC2B, SMOX, DNAJB9, BNIP3, FOXA2, PRKAB2, ZNF282, GRAP2, SEMA6A, FOSB, AXIN1, UBAP1L, ARRDC2, GPR22, ZNF449, ZBTB5, CDRT4, PKD1L1, TERF2IP, ATXN1, NDEL1, ADGRF4, PTPRH, ABI3BP, CCN4, TMEM63C, SLC38A2, SOCS7, PYCR1, RHOU, HERC4, VASP, DDIT3, IGFL4, ARHGAP29, DYNLT4, FNBP1, METTL25B, WDFY3, SWT1, ZNF430, APBA3, FCMR, HOMER2, COL6A2, MARVELD2, SLC35D2, FHIP1B, SLC5A3, IRX5, LAMP3, HDAC9, FAM131A, SEMA4A, NMNAT2, B4GALT5, CRIP2, DNAJC10, MIGA1, NPIPB9, SFR1, GPATCH2L, MDM4, SEC24A, NLRC4, ISG20, HK1, ARHGAP21, DUSP8, SEPHS2, ZMIZ2, PABPC1L, PDE3A, FTL, HID1, ACTL10, CEP112, SELENOK, PXDC1, ERN1, RAB15, ZNF805, SLC16A13, COX7A2L, YPEL1, TMPRSS9, CHAC1, PELO, PDCD10, MCEMP1, LRRFIP1, ITGB4, LOC124900467, ZCWPW1, BMP8A, PITPNM3, HIC2, ZFAND5, FOXN2, KLHDC7B, SLC27A1, POR, LZTFL1, SEC23A, ADGRB2, RAB43, ZBTB43, SDE2, FOLR3, CD5, RPS6KA5, SYTL1, ACKR4, ZNF621, GABBR1, ZNF365, TTC21A, CTU1, LRRC8A, PYGB, ZNF862, ARL4D, CRY2, NR1H2, ERCC1, KCMF1, GK, TBC1D3E, IRF6, GGN, SPEGNB, C6orf141, TBC1D3D, SLC25A36, TOP1, PRSS22, POLR3D, RRP12, NPHP3, NOP53, ZNF264, ANK2, PGS1, SPINK1, MACROD1, FAM3C, LAMA3, CCDC159, CREB3, CALB2, ZBTB46, DOT1L, BICRA, NEK1, ENDOD1, DUSP18, NDRG1, LIN37, SLC47A1, RUFY2, PLK3, HSPA5, BAG6, ALPK1, CACNA1C, EP400, GOLGA7B, SLC26A1, ZC3H3, DGKA, ZC3H6, MILR1, PRSS12, RIOK3, CHD9, FNBP4, SACK1F, METRNL, ARHGAP26, MUC17, CDR2L, RASL11B, TMEM259, ALK, HKDC1, NPIPB6, CEP164, HDLBP, IER2, EGFL7, THPO, GDI1, ABLIM3, PROSER3, SLCO1B3, PHLDA2, CPEB2, NFE2L1, ZNF699, GTPBP1, PRSS8, TGIF1, TMEM120A, PLIN2, TNK2, HSPD1, EIF4A1, ZNF165, MET, SNX22, RPL22L1, TTC9, IL15RA, TDRD9, CLDN12, NEB, LONP1, SLC16A3, FICD, MPST, BKGD, PPP1R26, CKMT2, FAM193B, CAMK2N1, CACNG8, AKR1C2, ATP6V0D2, MBNL2, HDAC5, ADAM21, INF2, KCNV2, PHLDB2, DNAJB1, TMUB2, PRELP, PHKG1, PLIN4, NPDC1, BSDC1, LRRC4, LOC107983987, IL1B, ITGA2, OGA, CAPN12, CCSER2, HLA-C, EMP3, BHMT2, MYO5A, RAB6A, DNM2, RGS17, SLC12A7, GIPR, PLA2G4F, FILIP1, ERLEC1, XPOT, MNMIP1, C17orf100, HAX1, PMM1, ABTB1, MXRA8, DYNLT2, SNTB1, SERINC2, GADD45A, MAPK8IP3, GJB3, TRIM2, VPS28, RNF185, SCRIB, HDAC6, C3orf52, CAMSAP1, PJA2, TSC22D2, MSTO1, CACNA1S, GPR61, CHMP1B, MYO7A, OTUD1, SH3GLB2, ANGPT4, NLRP1, SPON1, MED13, NPIPB12, HSPH1, GOLGA3, FHL3, LZTS3, ANGPTL4, PNPLA1, PRR14, SUPT3H, TGFB1, ARHGEF2, PRKCD, NTSR1, KLF10, WIPI1, PRRG4, PGPEP1, FLVCR2, BRD10, POLR3G, PCDH1, MOB3A, RDH10, AIFM2, LOC102723996, NFATC4, KDM1B, IFI16, CYP4F11, UPB1, SLC25A25, SRGAP2B, DLL4, PLAUR, HEY1, SMG1, THSD1, ZBTB41, CAPN8, LARP1B, ACAP1, ZNF598, PNPLA8, TLDC2, PLEC, ABO, ESRP1, TCP11L2, SH3BGRL3, GHITM, HBP1, WDR27, IQCN, LY9, LEKR1, OVOL1, NECTIN1, BCL3, PIERCE2, WASL, TAS2R4, SBSN, CHM, GOLGA6L10, RNF44, NR6A1, ETV4, ECE1, EXPH5, ME2, HIC1, FBXO8, KCNK1, CLCF1, RNF14, REC114, SLCO1A2, FNDC3A, HSPA2, ULK4, TUBB3, ORM1, NPIPA5, CBL, ANKZF1, ACSL5, CEACAM6, MYO1G, RAB26, SLC3A2, ANKRD22, RETN, BRD1, GPAT3, LRRC37B, RUNX2, ZNF555, TMEM116, ARHGAP9, TEX19, ARL4C, CECR2, PIK3CB, GDF9, ZNF571, YPEL3, LCN2, TRAPPC6B, WNK1, CREM, TBC1D25, SMIM29, GTF2IRD2, TLR6, C19orf38, LAMB3, CSRNP1, CUX1, PRB1, MPZL3, ERO1A, LRRFIP2, THRB, SEC61A2, TLCD2, ATF5, FAM135A, ZFAND2A, DUSP10, SLC45A4, MICALL1, SPATA2L, TBC1D17, PNPLA2, JRKL, SLC75A1, COL5A2, ZFYVE26, USP17L7, B3GALT4, CES1, CST7, SLC22A11, PRKCH, ZNF829, GTF2IRD2B, TMIE, TEPSIN, CHN1, TMEM80, ZNF706, CHST1, ARID3B, MAFF, CXCL8, GRID2IP, GPR34, ZNF841, MOV10L1, MGAT5, SLU7, CLEC5A, AP2A2, ITGA3, ADAM17, PRSS16, NBPF8, PREPL, MDGA1, SASH1, FBXO11, SLCO1C1, TMPRSS4, LRRC37A3, TAS2R30, GDAP1L1, AGAP1, CDH1, ZNF296, TUT7, NRBF2, NAALAD2, DNAJC25, XKR9, RFFL, POLD4, CSTA, INO80D, TRAPPC12, FLCN, SERTAD3, CDK17, RNF41, TRIO, TUBA4A, STOM, ZXDC, LCORL, KCNIP4, GPR146, ARFGEF3, WFDC10B, GALNT3, MAP2K2, TAS2R5, MTMR3, VAT1, PEX6, AMN1, IL17RC, AZI2, TBC1D3K, UBN1, CLDN23, DHRS3, MCTP2, PRELID3B, COG5, CLHC1, GP6, SLC26A3, OSCAR, PIGA, HIVEP2, MINDY2, PRDM4, MLLT10, XPO6, PIWIL4, CALCB, TJAP1, EGFR, PPARG, CCDC9, AZIN2, CDK11A, PHF13, TESK1, ZC3H12A, FAAH, SV2A, ZNF800, PTPDC1, SPDYE6, UBALD2, IFNK, DLX2, SEC11C, NR4A2, NMI, RXFP4
Column: mmc2.xlsx-a-Gene

Paper: PMC10972828 (part 1 of 2)
